Source: Rummagene, which extracts columns of genes from supplementary tables. Genes are given as human symbols even where the study used another organism, and not in the table's order.

Genes (5): IL9, IL6, IL5, IL13, IL4
Column: nutrients-15-00757.nxml--Cytokine
Caption: in the culture media from splenocytes of OVM-sensitized mice and naïve mice were analyzed (**Table 1**)  Cytokine levels in culture media of splenocytes stimulated with (+) or without (−) OVMIFN-γ+IL-4IL-5IL-6IL-9IL-13

Paper: PMC9920581
